Paper: PMC5591001
Source: Rummagene, which extracts columns of genes from supplementary tables. Genes are given as human symbols even where the study used another organism, and not in the table's order.

Column: pone.0184730.s006.xlsx-Sheet1-S1_Table_List_of_transporters
Caption: codon-optimized CDT-1 and CDT-2 transporter orthologues, named STX (X spanning from 1 to 17) (**S1 Table**)  List of transporters.(XLSX)  Click here for additional data file
Genes (12): CADM1 CD82 CRYBG1 DENND2B IL24 KLF6 MMP11 RECK SDCBP ST13 ST14 ST7
